Paper: PMC11612623 (part 3 of 3)
Source: Rummagene, which extracts columns of genes from supplementary tables. Genes are given as human symbols even where the study used another organism, and not in the table's order.

Column: mcr-23-0958_supplementary_table_s3_suppst3.xlsx-Sheet1-Unnamed_30
Genes (367): ABHD11 ABHD6 ACSF3 ACSS2 ACYP1 ADAM11 ADAP1 ADAP2 ADM2 AIF1L ALDH1B1 ALDH2 ALDH4A1 ALDH7A1 AMACR AMY2B ANKRD34B ANKS6 AP1S2 ARHGAP33 ARHGEF39 ASIC1 ASNS ASRGL1 ATP1A3 ATP2B3 ATP5MC1 AURKA AURKB B3GAT3 B4GALNT1 BHLHA15 BIN1 BIRC5 BLOC1S3 BRCC3 BRME1 C12orf75 C21orf58 CALM1 CALR CAMK2N2 CANX CASP7 CAVIN1 CBS CCNE1 CCSER1 CCZ1 CDC45 CDCA3 CDH15 CDK2 CDKN1C CDKN2C CDKN2D CDKN3 CEBPG CELF5 CENPE CENPM CENPU CHAC1 CHAF1B CHAMP1 CHST12 CHST7 CIAO2B CKB CKS2 CLIC4 COL6A2 COLEC12 CPNE2 CREG1 CSPG4 CSPG5 CTSV CYP1A2 DACT3 DCXR DERL3 DHRS11 DHTKD1 DMBX1 DNAJB5 DNAJC3 DNAJC9 DOCK9 DTL DTYMK DUSP9 E2F8 EBP ECE1 EFHD2 EFNA2 EIF4EBP1 ELOVL7 EML3 ENHO ENOX2 ENTPD2 EPOP ERICH1 ERMP1 EZH2 FA2H FAAP24 FADS3 FAM114A1 FAM131C FAM222A FAM237B FAM43A FAM89A FANCA FAT1 FGFR4 FGFRL1 FLNC FN3KRP FNDC10 FOXRED1 FSTL3 FUOM FXYD6 FZD6 FZD8 FZD9 GET1 GFPT2 GINS2 GLB1L2 GLIPR2 GMDS GMNN GNB5 GNG13 GPR153 GPR176 GPRIN1 GPRIN2 GPSM2 GSR H2AX H2AZ1 HAP1 HASPIN HERPUD1 HES4 HES6 HIGD1A HPS1 HSD17B7 HTRA2 HYOU1 IFITM3 IMPACT IMPDH1 INCENP INHBB ISM2 ISOC2 JAM3 JMJD7 JRKL KDELR3 KHK KLHL29 KMT5A KREMEN2 LGI2 LGI3 LSS MAFA MAGT1 MAN2A1 MANF MCM5 MEIS3 MELTF METRNL MFAP1 MMAB MMEL1 MMP15 MOCS1 MPV17L MRS2 MSRB1 MSX1 MTCL1 MTFR2 MVD MYBL2 MYO19 NANOS1 NANS NECAB2 NES NETO2 NEURL1B NFATC1 NIBAN1 NOTUM NPTXR NRBP2 NRGN NRROS NRTN NSDHL NUDT1 NUDT8 NXPH4 OAF OGG1 OIP5 OSBPL8 OSR2 PAQR4 PBX4 PC PDE3B PDE4A PDGFA PDIA4 PDLIM1 PGGHG PIF1 PIK3R2 PIK3R3 PKMYT1 PLAUR PLCD1 PLEK2 PLIN5 PLPP2 PMAIP1 PNPO POC1A POLD1 POMGNT2 PPIF PPP1R10 PPP1R14A PRADC1 PRC1 PRKDC PRRT4 PRSS16 PRXL2B PSMC3IP PSME3 PSRC1 PTGDS PYCR1 PYCR3 QPCTL RAB26 RAB8B RASGRP2 RCAN1 RCN1 RCN3 RFC2 RFLNB RFX2 RGPD1 RHEBL1 RIMBP3 RING1 RIPPLY3 RNASEH2A RNF138 RPL39L RPS6KA1 RTN4R SAC3D1 SAPCD2 SARDH SCAMP1 SCML1 SDF4 SEMA3G SEPTIN4 SETD3 SFXN2 SFXN5 SGO2 SHD SHISA8 SHMT1 SHMT2 SKP2 SLC16A10 SLC1A5 SLC25A10 SLC25A23 SLC25A35 SLC2A4 SLC2A6 SLC31A1 SLC35B1 SLC35E4 SLC38A3 SLC7A1 SLF1 SNRNP25 SNTA1 SOX8 SPC24 SPC25 SRRM3 STARD4 STEAP3 STT3B SUSD5 TAF4B TBC1D5 TCF15 TCF19 TCF7 TEDC2 TEX30 TFRC THEM6 TIMELESS TK1 TLCD3B TLCD4 TLE2 TMED9 TMEM109 TMEM179 TMEM187 TMEM243 TMEM52 TMEM86A TNFRSF13C TOMM40 TP53I11 TPMT TPST2 TRAIP TRIP10 TRNP1 TRPV4 TSPAN4 TSPAN6 TST TUBA1B TUBB4B TUBG1 UGT8 UXS1 VAMP1 VWA1 WFS1 WNT7B XRCC3 YBX2 ZBTB18 ZNF141 ZNF28 ZNF503 ZNRF2

Column: mcr-23-0958_supplementary_table_s3_suppst3.xlsx-Sheet1-Unnamed_31
Genes (141): ABCC1 ABHD2 ACTB ADAM7 ADAM9 ADD3 AGAP2 AGPAT5 AHNAK ANP32E ARC ARL6IP1 ARMC1 ASAH2 ASB6 ASPH ATP6V1C1 ATP7B BPNT2 BRD2 BUB1 C17orf58 C3orf80 C5orf34 CBFB CDC25B CDCA4 CHRM1 CIAO2A CKAP5 CNN2 COMT CREB3L1 CYP2S1 DAZAP2 DENND6A DEPDC5 DLX2 DNAAF5 DPY19L3 DUSP5 EDEM3 EIF1AX EIF2AK3 ELFN1 ERLIN2 ERRFI1 ESPL1 EVI5 F3 FAM169A FAM8A1 FERMT2 FRMD8 FSAF1 FYRD1 FYTTD1 GALNT7 GAS2L3 GDF15 GJA1 GP1BB GUCA1B GUCY1B1 HACD2 HBA1 HES7 ICE1 KBTBD8 KCNQ4 KLF15 LBR LDHA LDLRAD3 LGALS3BP LIN7C LRRC8A MAPK8 MARS2 MFSD2A MIEF2 MOB4 NCAPH NDC1 NEMP1 NET1 NFIB NIPA2 NUP107 NUP188 ORC1 OTUD6B OTULINL P2RY1 PER1 PHGDH PNP PPAT PPM1N PRSS23 PRUNE2 PTGES PUF60 RBM24 RELL1 RELT REXO5 RFK RHPN2 RIOK3 RND3 RPS6KA5 RTEL1 S1PR3 SCLY SEC23A SESN3 SKA1 SLC16A1 SLC16A14 SLC43A1 SOX9 SPATA13 SPOCK1 SRP54 STARD3NL STX3 STYK1 TAP2 TENT5C TGM1 TPPP3 TRAF1 TRIM3 TRIM36 UNC13A USP43 VGF VPS35 WSB2 ZNF584

Column: mcr-23-0958_supplementary_table_s3_suppst3.xlsx-Sheet1-Unnamed_32
Genes (416): ACOT7 ACSF2 ACTR3 ADAMTS3 ADSS1 AKAP12 AKAP5 ALCAM ALDH6A1 ALG12 AMBRA1 AMHR2 ANKIB1 AP1AR APOD APOLD1 ARHGAP11B ARHGAP19 ARHGEF10 ARHGEF37 ARHGEF6 ARL4C ARMCX4 ARMH4 ARPC5 ATAD5 ATG14 ATP12A ATP6V0E1 AUNIP AVPR1A B3GLCT BCL2L11 BDP1 BLM BLZF1 BMP6 BOD1 BORA BRCA2 BRIX1 BRME1 BRMS1L C18orf54 C1QL4 C1orf21 C2CD5 C5 C9orf40 CASP8AP2 CAST CCDC177 CCDC18 CCDC186 CCDC71L CCNB1 CCNB2 CCSAP CDC25C CDC42 CDCA7 CDH23 CDK19 CENPH CENPI CENPN CENPU CEP120 CEP295 CEP63 CEP78 CETN3 CFAP69 CIP2A CIT CLDND1 CLIP2 CLOCK CMC2 CNKSR2 CNN3 CNOT6 CNTFR COLGALT2 COPS6 COPS7B CORO1A CPAP CRYBG3 CRYM CTR9 CTSO CTSV CUL4B DCAF12 DCTN5 DDIAS DEK DGUOK DMC1 DMD DMXL2 DNAAF10 DNMT3A DTD1 DUOX1 DUSP3 DYNLT1 EBAG9 EFEMP1 EFHD1 EGFR ENPP1 EPHB2 ESR1 ETNK2 EXO1 EXOSC1 FAM120AOS FAM120C FAM222B FANCB FANCM FAS FBXW11 FGFR1 FKBP9 FMO4 FOXD4 FOXN2 FSTL1 G2E3 GABARAP GABBR2 GABPB2 GADD45B GEN1 GHRHR GIPC3 GM2A GMPR GNA13 GNAI2 GNPDA1 GPAM GPC4 GPLD1 GPM6A GPR137C GRIN3A HACD2 HAPLN3 HAS3 HASPIN HAUS3 HAUS6 HECTD1 HIPK1 HLTF HNRNPH3 HOOK1 HOPX HOXA4 HPGD HSPB6 ICAM3 IDH1 IFT25 IL1R1 INMT INPP5B IRS2 ISCA1 ITGB3BP ITPRIP JADE3 KCNC4 KCNMB4 KCTD12 KCTD9 KDM4A KDM4D KIAA0232 KIF15 KIF20B KIF24 KLF11 KLHL42 KLK2 KLK3 KNL1 KNSTRN KNTC1 LCLAT1 LMNB2 LPCAT4 LPGAT1 LPL LRP11 LRRC40 LRRCC1 MAFB MAGOHB MAML1 MAP1B MAP2K6 MAP3K20 MAP4K2 MARCKS MCFD2 MCM4 MCM6 MEIOC MGME1 MIEF2 MIS18A MIS18BP1 MMS22L MND1 MOB1A MPHOSPH6 MPHOSPH9 MRPL11 MSH2 MTBP MTFR1L MYBL1 MYLK MYO1D NAE1 NCAPG NDC1 NDC80 NDRG4 NEMF NEMP1 NEURL1 NFATC3 NIF3L1 NME4 NR2C1 NSA2 NTAN1 NUCKS1 NUP155 NUP35 NUP43 NUP54 OGDHL ONECUT2 ORC3 OSGEPL1 OSTC OTOP3 PABPC4 PALLD PARP2 PBRM1 PCDHA11 PCNP PDCD4 PDK4 PFKFB3 PI4K2A PIGK PIGP PKIB PLA2G7 PLEKHF1 PLPP1 PMP22 PNMA2 PNPLA4 PNRC2 POGK POGLUT3 POLA1 POLE2 POU2AF3 PPDPF PPP6R3 PPWD1 PREP PREX2 PRIMA1 PRR14 PRXL2B PRXL2C PSIP1 PSMD5 PSMG2 PTDSS1 PTK2B PTMA PTPDC1 PTPRA PTPRB RAD1 RAD51B RAD54B RAD54L RB1 REEP3 RFC4 RFLNB RHNO1 RHOBTB2 RHOQ RIMS3 RNF10 RPP14 RPRD1B RPS6KB1 RRM1 RRM2 RTTN RUMY1 RUMY2 RWDD2B SCG3 SCYL2 SEC24A SEC61B SEMA4A SENP1 SFSWAP SGMS2 SGO1 SGO2 SH3PXD2B SHC3 SIGMAR1 SIMC1 SLC25A24 SLC25A33 SLC25A40 SLC2A12 SLC35A3 SLC47A2 SLF1 SMC1A SMC1B SMIM13 SMNDC1 SMPDL3A SPAG5 SPATA33 SPMIP4 SRD5A3 SRPK1 SS18 STEAP1B STEAP2 STRIP2 SUDS3 SUZ12 SYNGR3 TAPT1 TARP TBC1D1 TBC1D31 TBPL1 TDRD6 TEAD1 TEX15 TFAP4 THAP6 TIMCC TLCD3B TMED7 TMEM116 TMEM121B TMEM123 TMEM14B TMEM14C TMEM209 TMEM260 TMEM47 TMOD2 TMX4 TNC TP73 TRANK1 TRMT112 TSC22D3 TSLIG1 TTL TUSC2 UBE2E3 UCHL3 UHRF1 UNC5B USO1 USP31 USP7 VASH2 VCF2 WDR17 XPOT YBX3 ZBTB1 ZBTB10 ZBTB41 ZDHHC5 ZGRF1 ZIC5 ZMYM1 ZNF217 ZNF318 ZNF326 ZNF473 ZNF480 ZNF519 ZNF704 ZNF718 ZRANB3

Column: mcr-23-0958_supplementary_table_s3_suppst3.xlsx-Sheet1-Unnamed_33
Genes (85): ABHD3 ANLN APOBEC3B ASF1B ASPM C1QL1 CALU CAMKV CCNP CDC25A CDCA5 CENPF CEP55 CHRM4 CIP2A CKS1B CYB5B DBF4 DEPDC1B DHCR7 DIAPH3 DISC1 DLGAP5 DNAJB11 ECT2 ELOVL2 FOXM1 GCNT1 GTSE1 HSPB8 IER5L IFI30 IQGAP3 KCNQ2 KIF23 KIF4A KIFC1 KPNA2 MAF MCM2 MDC1 MMP17 MPV17L2 MT2A MTFP1 MYADM NEK2 NKX3-1 NME1-NME2 NPR1 NPR3 NUSAP1 ORC6 PDLIM7 PIMREG PLA2G3 PLGRKT PLK1 PTGER4 RACGAP1 RECQL RTN4RL2 RUMY3 SACK1D SCD SGO1 SH2D5 SHCBP1 SLC1A4 SLC35D4 SLC45A3 SLC6A9 SLC7A5 SNCB TACC3 TMEM178B TMEM198 TMEM63C TMEM97 TPX2 TROAP WDR62 ZDHHC3 ZNF367 ZNF530

Column: mcr-23-0958_supplementary_table_s3_suppst3.xlsx-Sheet1-Unnamed_34
Genes (72): ABHD15 ADORA1 AGFG2 ALDH1L2 BARD1 BARX1 BRCA1 CCNE2 CDC20 CDC40 CDC6 CDC7 CDK1 CENPK CENPQ CEP152 CLGN CLSPN COTL1 DHFR DONSON DPYSL5 E2F1 E2F2 EPB41 ERCC6L FADS2 FANCD2 FIRRM FMNL3 FZD2 GHR GINS1 GINS4 GOT1 HSPA5 KIF14 KIF21B KIF26A LAMA3 LIG1 LIN52 LRR1 LRRC3 MASTL MCM3 MFAP3L NEIL3 PCNA PIM1 PLXND1 POLA2 PRIM1 RAD51 REEP4 RFC5 RMI1 RMI2 SKA3 SLC17A7 SPDL1 STEAP1 STIL SYT12 TMEM143 TMEM60 TOP2A TYMS UBE2T WDR76 ZNF492 ZWINT

Column: mcr-23-0958_supplementary_table_s3_suppst3.xlsx-Sheet1-Unnamed_35
Genes (60): AADAT AAK1 ACADL ALDH3A2 ANGPTL4 AP1S3 AP3M2 AR ARHGAP11A CAMK2D CDK17 CLIP1 DAPL1 DLX1 DNA2 DOCK8 ELL2 EME1 ERI2 FBLN1 FKBP5 HMGB2 HOMER2 KIF5C KRT19 LIN9 LPAR3 MT1E MTHFD2 NAMPT NEDD4L NUF2 PARPBP PGBD5 PMEPA1 PRICKLE2 RGS2 RIBC2 SFN SFXN1 SLC38A4 SLCO2A1 SMC4 SNAI2 SSR1 STK39 TMCC3 TMPO TMPRSS2 TMT1A TMTC1 TRIM35 TSKU TTK TXNDC16 WDHD1 YTHDF3 ZBTB16 ZMIZ1 ZNG1A

Column: mcr-23-0958_supplementary_table_s3_suppst3.xlsx-Sheet1-Unnamed_36
Genes (73): ACBD7 APLN ATAD2 ATCAY ATOH8 BRIP1 BUB1B CCNA2 CDCA8 CHRNA2 CKAP2 CKAP2L CROT DEPDC1 DHRS2 E2F7 ESCO2 FADS1 FANCI FBXO5 FEN1 GINS3 GNG4 HELLS HJURP HK2 HMMR IGF1 KIF11 KIF18B KLF9 LMNB1 MAD2L1 MAOA MCAM MCM10 MCM8 MELK MKI67 MT1G MT1X NCAPG2 NID1 NPTX1 NPTX2 NXPE3 OSBPL3 PBK PLEKHG2 PLOD2 POLQ PSTPIP2 PTCH1 RAD51AP1 REEP6 RFC3 RTKN2 RUMY4 SLC22A31 SLC31A2 SLC47A1 SMC2 SPSB1 SRRM4 ST8SIA6 TICRR TIPE1 TMEM64 TRIP13 UBE2C USP28 XRCC2 ZNF789

Column: mcr-23-0958_supplementary_table_s4_suppst4.xlsx-Sheet1-Unnamed_3
Genes (97): ABHD2 ACSL3 ACTN1 ADAMTS1 ADRM1 AKAP12 AKT1 ALDH1A3 ANKH APPBP2 ARID5B AZGP1 B2M B4GALT1 BMPR1B CAMKK2 CCND1 CCND3 CDC14B CDK6 CENPN DBI DHCR24 DNAJB9 ELK4 ELL2 ELOVL5 FADS1 FKBP5 GNAI3 GPD1L GSR GUCY1A1 H1-0 HERC3 HMGCR HMGCS1 HOMER2 HPGD HSD17B14 IDI1 INPP4B INSIG1 ITGAV KLK2 KLK3 KRT19 KRT8 LIFR LMAN1 MAF MAP7 MERTK MYL12A NCOA4 NDRG1 NGLY1 NKX3-1 PA2G4 PDLIM5 PGM3 PIAS1 PLPP1 PMEPA1 PTK2B PTPN21 RAB4A RPS6KA3 RRP12 SAT1 SCD SEC24D SELENOP SGK1 SLC26A2 SLC38A2 SMS SORD SPCS3 SPDEF SRF SRP19 STEAP4 STK39 TMEM50A TMPRSS2 TNFAIP8 TPD52 TSC22D1 UAP1 UBE2I UBE2J1 VAPA XRCC5 XRCC6 ZBTB10 ZMIZ1

Column: mcr-23-0958_supplementary_table_s4_suppst4.xlsx-Sheet1-Unnamed_12
Genes (39): ACSL3 ADAM7 APPBP2 ATXN3 BMPR1B C1orf116 CAMKK2 CENPN CRLS1 DYNLL2 EAF2 ELK4 ELL2 EVI5 FADS1 FKBP5 GNAI3 GNMT HERC3 HMGCR INSIG1 KLK2 KLK3 MAF MAP7 MED28 MPHOSPH9 NGLY1 NKX3-1 PIAS1 PMEPA1 PTGER4 RRP12 SLC30A7 SPCS3 TMEM50A TMPRSS2 UBE2J1 ZBTB10

Column: mcr-23-0958_supplementary_table_s4_suppst4.xlsx-Sheet1-Unnamed_21
Genes (55): AKAP12 AR ATF7 BAZ2A C4orf36 CAPN7 CBR4 CDYL2 CROT CS CTPS2 DCAF6 ELL2 FASN GALNT7 GRIN3A GSPT1 HOMER2 HOXB13 IFT57 LRRC41 MALT1 NUDT4 PITPNA PPP2R3A PPP3CA PTER RAB40B RAB5B SMPDL3A SNX1 SPATS2 SRC STEAP1 STEAP2 TMBIM6 TMSB4Y UBE2E3 USP54 VMA22 WWC1 ZFX ZNF138 ZNF174 ZNF285 ZNF43 ZNF525 ZNF528 ZNF583 ZNF680 ZNF682 ZNF726 ZNF761 ZNF813 ZNF85

Column: mcr-23-0958_supplementary_table_s4_suppst4.xlsx-Sheet1-Unnamed_30
Genes (24): BIRC5 BUB1 BUB1B CCNA2 CDC25B CDC25C CDCA5 CENPE CIT ESPL1 KIF15 KIF22 KIF2C KNTC1 KPNA2 MAD2L1 MAD2L2 NEK2 NUSAP1 PKMYT1 PLK1 TPX2 UBE2C ZWINT

Column: mcr-23-0958_supplementary_table_s4_suppst4.xlsx-Sheet1-Unnamed_39
Genes (35): ALB ANKRD16 BCAS4 BIRC5 CHKA CMTM7 CNIH4 COPS7B DSN1 ETHE1 EVL FAM174B FDX1 HMGB1 HPN IGFBP2 ITPK1 KIF12 MEGF6 MESP1 MMAB MMP24 MSI1 MTMR7 PKDCC RFC2 RPL27A SERPINB6 SETMAR SNRPB TMEM70 TPRG1L VRK1 ZBED11 ZNF32

Column: mcr-23-0958_supplementary_table_s6_suppst6.xlsx-Sheet1-Unnamed_2
Genes (54): ALDH4A1 ASIC1 ASRGL1 B4GALNT1 BHLHA15 CALM1 CBS CCNE1 CDKN2D CENPE CENPU CIAO2B CLIC4 COL6A2 COLEC12 CREG1 CTSV CYP1A2 DMBX1 DOCK9 EBP EPOP FAM237B FANCA FGFR4 FLNC FZD6 FZD8 GMDS HASPIN HES6 HTRA2 ISOC2 JRKL KLHL29 MTFR2 NES NIBAN1 NOTUM NPTXR NRGN OAF RAB8B RIMBP3 RNASEH2A SEMA3G SFXN2 SLC38A3 TAF4B THEM6 TK1 TRNP1 WNT7B XRCC3

Column: mcr-23-0958_supplementary_table_s6_suppst6.xlsx-Sheet1-Unnamed_3
Genes (52): ADM2 AMACR ANKRD34B BIN1 C21orf58 CCSER1 CDC45 CDCA3 CDH15 CDKN3 CENPM DHRS11 DNAJB5 DTL E2F8 EFNA2 EIF4EBP1 ENTPD2 FSTL3 FZD9 GET1 GLB1L2 HIGD1A HSD17B7 JAM3 LGI2 MFAP1 MMAB MTCL1 MYBL2 NECAB2 NEURL1B NUDT8 OSR2 PC PGGHG PKMYT1 PPP1R10 PRXL2B RCN1 RFLNB RING1 SAPCD2 SGO2 SRRM3 STARD4 TCF19 TMED9 TPMT TSPAN6 YBX2 ZNF28

Column: mcr-23-0958_supplementary_table_s6_suppst6.xlsx-Sheet1-Unnamed_4
Genes (54): ACSS2 AIF1L ATP2B3 BRCC3 CCZ1 CHAC1 CSPG5 DNAJC3 ECE1 FAM43A FOXRED1 GNG13 GPRIN2 H2AX HES4 IMPACT MAGT1 MCM5 MEIS3 NANS NUDT1 OIP5 PDGFA PIK3R2 PLIN5 PMAIP1 POC1A POMGNT2 PRADC1 PSMC3IP PYCR1 RAB26 RFX2 RHEBL1 RTN4R SCAMP1 SDF4 SFXN5 SLC1A5 SLC25A23 SLF1 SNRNP25 SPC24 STEAP3 STT3B SUSD5 TCF7 TLCD4 TMEM109 TMEM243 TNFRSF13C TRPV4 TUBG1 ZNRF2

Column: mcr-23-0958_supplementary_table_s6_suppst6.xlsx-Sheet1-Unnamed_5
Genes (52): ABHD11 ADAP1 ALDH7A1 ANKS6 ARHGEF39 AURKB BIRC5 BRME1 CASP7 CDK2 CDKN1C CDKN2C DACT3 DHTKD1 DUSP9 ENHO ENOX2 ERICH1 FAAP24 FNDC10 GFPT2 GMNN HERPUD1 HYOU1 IMPDH1 KHK LSS MMP15 MVD MYO19 NANOS1 PAQR4 PBX4 PPP1R14A PRC1 PRSS16 QPCTL RCAN1 RCN3 RFC2 RPL39L SARDH SEPTIN4 SHISA8 SLC25A35 TEDC2 TMEM52 TP53I11 TPST2 TST TUBB4B WFS1

Column: mcr-23-0958_supplementary_table_s6_suppst6.xlsx-Sheet1-Unnamed_6
Genes (52): ALDH2 ARHGAP33 B3GAT3 CALR CAVIN1 CHAF1B CHST7 CSPG4 DERL3 DNAJC9 EFHD2 EML3 EZH2 FA2H FAM114A1 FAM89A GINS2 GSR H2AZ1 IFITM3 INHBB KMT5A MAN2A1 MSRB1 MSX1 NRBP2 NRTN OGG1 PDIA4 PIF1 PPIF PRRT4 PSME3 PSRC1 PYCR3 RASGRP2 RGPD1 RIPPLY3 RNF138 SAC3D1 SLC25A10 SLC2A4 SLC31A1 SNTA1 SPC25 TBC1D5 TIMELESS TLCD3B TMEM179 TMEM86A TOMM40 ZBTB18

Column: mcr-23-0958_supplementary_table_s6_suppst6.xlsx-Sheet1-Unnamed_7
Genes (50): ABHD6 ALDH1B1 AP1S2 ASNS ATP5MC1 AURKA CAMK2N2 CKB CKS2 CPNE2 ELOVL7 ERMP1 FAM131C FAM222A FAT1 FN3KRP GLIPR2 GPR153 GPRIN1 HAP1 ISM2 KREMEN2 LGI3 MELTF METRNL MPV17L MRS2 NFATC1 NRROS NSDHL NXPH4 PDE4A PIK3R3 PLAUR PLPP2 PRKDC SHD SHMT1 SHMT2 SKP2 SLC16A10 SLC2A6 SLC35B1 SLC7A1 TEX30 TFRC TLE2 UGT8 VAMP1 ZNF141

Column: mcr-23-0958_supplementary_table_s6_suppst6.xlsx-Sheet1-Unnamed_8
Genes (53): ACSF3 ACYP1 ADAM11 ADAP2 AMY2B ATP1A3 BLOC1S3 C12orf75 CANX CEBPG CELF5 CHAMP1 CHST12 DCXR DTYMK FADS3 FGFRL1 FUOM FXYD6 GNB5 GPR176 GPSM2 HPS1 INCENP JMJD7 KDELR3 MAFA MANF MMEL1 MOCS1 NETO2 OSBPL8 PDE3B PDLIM1 PLCD1 PLEK2 PNPO POLD1 PTGDS RPS6KA1 SCML1 SETD3 SLC35E4 SOX8 TCF15 TMEM187 TRAIP TRIP10 TSPAN4 TUBA1B UXS1 VWA1 ZNF503

Column: mcr-23-0958_supplementary_table_s7_suppst7.xlsx-Sheet1-Unnamed_23
Genes (220): ACAA1 ACTG1 ALG2 ALOXE3 AMD1 AMZ2 ANG ANTKMT AP2A2 APEH AQR ARPC4 ASS1 ATF1 ATG101 ATMIN ATP1A3 ATP6V0B ATP6V0E1 BBS5 CABP1 CAPZA2 CCHCR1 CCND1 CCNF CCNO CD81 CDC25B CDCA3 CDK4 CHCHD7 CMTM1 CNPY2 COG5 COX20 CP CTBP1 CTDNEP1 CTSB DBP DHRS4L2 DIDO1 DMBX1 DNAJB12 DTL DXO EEF1AKMT1 EIF2AK1 ERF EVI5 EXOSC8 FAAP20 FAHD2B FAM178B FBXL16 FDPS FHIP1B FIS1 FOSB FRMD8 FURIN FXYD4 GAR1 GATA2 GDI1 GDPD3 GFER GLT8D1 GMPR2 GNAS GOLGB1 GPR157 GPX4 GRSF1 GZF1 HEBP1 HES4 HEY1 HK2 HMGA1 HMMR HNRNPU HPCAL1 HSF2BP IGFALS IMPACT IQSEC2 ISCA2 IST1 JKAMP JMJD7 KCNN2 KLHDC9 KRT8 LIMK2 LMBRD1 LMNA LONRF3 LRFN4 LRRC75B MAGEA2 MAGEA2B MAP7 MIEF1 MIEF2 MIS12 MISP3 MOGS MPG MRPL34 MRPS25 MRPS7 MTHFD1L MYBBP1A MZT2B NAA10 NACA NDE1 NFKBIL1 NOMO3 NOXO1 NPIPA9 NR2F1 NT5C NT5DC1 NTMT1 NUBP2 NUP107 PAQR4 PARP3 PHB1 PHF6 PITHD1 PMEPA1 PMPCA POLR2H POLR2I POLR3H PPP1R35 PPP3CB PPT1 PRNP PRR13 PRR7 PSKH1 PSMB7 PTGR1 PUS7 RAB11FIP3 RACK1 RASSF7 RBM34 RBMXL1 RCC1L RELB RGS14 RNF141 RPL11 RPL12 RPL41 RPL6 RPL7 RPS27A RRAGD RRP1 RSPH4A S100A13 SART3 SCFD2 SEC24C SENP7 SLC25A29 SLC35B1 SLC35B2 SLC39A4 SMARCB1 SPMIP4 ST7 STARD13 STX10 SUB1 SUMF2 SYNE4 TAGLN TCF19 TFF2 TIMM29 TM7SF2 TMEM131L TMEM179B TMEM222 TP53RK TPD52L2 TPT1 TRPC4AP TSPAN3 TSSK6 U2AF1 UBA5 UBE2D3 UBE2E3 UFD1 UHRF1 USP54 USP6NL USPL1 UTP15 VAC14 VAMP8 VMP1 WASHC2A WSB2 YDJC ZNF12 ZNF254 ZNF32 ZNF33A ZNF385A ZNF749 ZRANB2

Column: mcr-23-0958_supplementary_table_s7_suppst7.xlsx-Sheet1-Unnamed_25
Genes (219): ACAA1 ACTG1 ALG2 ALOXE3 AMD1 AMZ2 ANG ANTKMT AP2A2 APEH AQR ARPC4 ASS1 ATF1 ATG101 ATMIN ATP1A3 ATP6V0B ATP6V0E1 BBS5 CABP1 CAPZA2 CCHCR1 CCND1 CCNF CCNO CD81 CDC25B CDCA3 CDK4 CHCHD7 CMTM1 CNPY2 COG5 COX20 CP CTBP1 CTDNEP1 CTSB DBP DHRS4L2 DIDO1 DMBX1 DNAJB12 DTL DXO EEF1AKMT1 EIF2AK1 ERF EVI5 EXOSC8 FAAP20 FAHD2B FAM178B FBXL16 FDPS FHIP1B FIS1 FOSB FRMD8 FURIN FXYD4 GAR1 GATA2 GDI1 GDPD3 GFER GLT8D1 GMPR2 GNAS GOLGB1 GPR157 GPX4 GRSF1 GZF1 HEBP1 HES4 HEY1 HK2 HMGA1 HMMR HNRNPU HPCAL1 HSF2BP IGFALS IMPACT IQSEC2 ISCA2 IST1 JKAMP JMJD7 KCNN2 KLHDC9 KRT8 LIMK2 LMBRD1 LMNA LONRF3 LRFN4 LRRC75B MAGEA2 MAGEA2B MAP7 MIEF1 MIEF2 MIS12 MISP3 MOGS MPG MRPL34 MRPS25 MRPS7 MTHFD1L MYBBP1A MZT2B NAA10 NACA NDE1 NFKBIL1 NOMO3 NOXO1 NR2F1 NT5C NT5DC1 NTMT1 NUBP2 NUP107 PAQR4 PARP3 PHB1 PHF6 PITHD1 PMEPA1 PMPCA POLR2H POLR2I POLR3H PPP1R35 PPP3CB PPT1 PRNP PRR13 PRR7 PSKH1 PSMB7 PTGR1 PUS7 RAB11FIP3 RACK1 RASSF7 RBM34 RBMXL1 RCC1L RELB RGS14 RNF141 RPL11 RPL12 RPL41 RPL6 RPL7 RPS27A RRAGD RRP1 RSPH4A S100A13 SART3 SCFD2 SEC24C SENP7 SLC25A29 SLC35B1 SLC35B2 SLC39A4 SMARCB1 SPMIP4 ST7 STARD13 STX10 SUB1 SUMF2 SYNE4 TAGLN TCF19 TFF2 TIMM29 TM7SF2 TMEM131L TMEM179B TMEM222 TP53RK TPD52L2 TPT1 TRPC4AP TSPAN3 TSSK6 U2AF1 UBA5 UBE2D3 UBE2E3 UFD1 UHRF1 USP54 USP6NL USPL1 UTP15 VAC14 VAMP8 VMP1 WASHC2A WSB2 YDJC ZNF12 ZNF254 ZNF32 ZNF33A ZNF385A ZNF749 ZRANB2

Column: mcr-23-0958_supplementary_table_s8_suppst8.xlsx-Sheet1-Unnamed_3
Genes (44): CCNH CDK7 CETN2 CUL4A CUL4B DDB1 DDB2 ERCC1 ERCC2 ERCC3 ERCC4 ERCC5 ERCC6 ERCC8 GTF2H1 GTF2H2 GTF2H3 GTF2H4 GTF2H5 LIG1 MNAT1 PCNA POLD1 POLD2 POLD3 POLD4 POLE POLE2 POLE3 POLE4 RAD23A RAD23B RBX1 RFC1 RFC2 RFC3 RFC4 RFC5 RPA1 RPA2 RPA3 RPA4 XPA XPC

Column: mcr-23-0958_supplementary_table_s8_suppst8.xlsx-Sheet1-Unnamed_10
Genes (28): BLM BRCA2 EME1 MRE11 MUS81 NBN POLD1 POLD2 POLD3 POLD4 RAD50 RAD51 RAD51B RAD51C RAD51D RAD52 RAD54B RAD54L RPA1 RPA2 RPA3 RPA4 SEM1 SSBP1 TOP3A TOP3B XRCC2 XRCC3
